Gene lists read by software from the paper's tables and supplementary files (Rummagene). Names were converted to human gene symbols, whatever the organism studied; row order is not kept.

Genes (50): ANGPT2, C1S, CACNG4, CAMSAP2, CD3E, CD4, CD48, CD52, CD69, CELF2, CST7, CXCR6, DNAJC7, DZANK1, FANCE, GPR65, GULP1, HRG, ITK, KCNA3, KLRB1, KLRK1, LAGE3, LCAT, LPXN, LSM5, MRTO4, NOP56, NOX4, PCDHB6, PDZRN4, PHF20, PLCB2, POLR3F, PPAT, PPIA, PRKCB, PRKCQ, PTPRC, RAB23, RGS20, RNF24, SELPLG, SLC22A1, SLC4A10, TNFSF8, TRAF3IP3, TRIM3, UCK2, ZC2HC1A
Column: cmh-2024-1038-Supplementary-Table-5.xlsx-ElasticNet_coefficient_per_lamb-Supplementary_Table_5_The_lambda_values_for_the_50_selected_genes_in_Elastic_Net_Cox_Regression_analysis

Paper: PMC12260647
